Source: Rummagene, which extracts columns of genes from supplementary tables. Genes are given as human symbols even where the study used another organism, and not in the table's order.

Genes (7): VIM, RANGAP1, XPO1, KPNA3, RANBP2, GAPDH, SNAI1
Column: jcav10p3914.nxml--Gene
Caption: Table **1**  Primers for RT-PCR assaysKPNA3RANBP2RANGAP1XPO1SNAILVIME-CadherinN-CadherinTwistGAPDH

Paper: PMC6692625
